Paper: PMC3068194
Gene lists read by software from the paper's tables and supplementary files (Rummagene). Names were converted to human gene symbols, whatever the organism studied; row order is not kept.

Column: ukmss-34236.nxml--Family
Caption: to screen for ORC1 mutations. We found that he and his brother (P1, P2, **Table 1**)  Mutations in five genes encoding pre-replication complex proteins in patients with Meier-Gorlin syndromeORC1ORC4ORC6CDT1CDC6
Genes (10): ATP5PF, F10, F11, F12, F2, F3, F5, F7, F8, F9
